Paper: PMC10260403
Source: Rummagene, which extracts columns of genes from supplementary tables. Genes are given as human symbols even where the study used another organism, and not in the table's order.

Column: 41588_2023_1398_MOESM3_ESM.xlsx-Table_S3-Unnamed_0
Caption: EDU, RT and VNR in unrelated UKB participants of European (EUR) ancestry (n = 32**1**)  Supplementary Tables 1–23
Genes (5): ARHGEF7, FREY1, KIF26A, MAP1A, NDUFA6

Column: 41588_2023_1398_MOESM3_ESM.xlsx-Table_S5-Unnamed_0
Caption: EDU, RT and VNR in unrelated UKB participants of European (EUR) ancestry (n = 32**1**)  Supplementary Tables 1–23
Genes (13): ADGRB2, ANKRD12, ARHGEF7, BCAS3, CACNA1A, FREY1, GIGYF1, KDM5B, KIF26A, MAP1A, NDUFA6, RC3H2, SLC8A1

Column: 41588_2023_1398_MOESM3_ESM.xlsx-Table_S9-Gene; 41588_2023_1398_MOESM3_ESM.xlsx-Table_S14-Unnamed_0; 41588_2023_1398_MOESM3_ESM.xlsx-Table_S15-Gene; 41588_2023_1398_MOESM3_ESM.xlsx-Table_S23-Verbal-numerical_reasoning; 41588_2023_Article_1398.nxml--Gene_symbol
Caption: EDU, RT and VNR in unrelated UKB participants of European (EUR) ancestry (n = 32**1**)  Supplementary Tables 1–23
Genes (8): ADGRB2, ANKRD12, BCAS3, CACNA1A, GIGYF1, KDM5B, RC3H2, SLC8A1

Column: 41588_2023_1398_MOESM3_ESM.xlsx-Table_S11-GENE
Caption: EDU, RT and VNR in unrelated UKB participants of European (EUR) ancestry (n = 32**1**)  Supplementary Tables 1–23
Genes (1798): AAAS, AASS, ABAT, ABCB11, ABCB7, ABCC6, ABCC9, ABCD4, ABHD5, ABL1, ACAD9, ACADM, ACADVL, ACAN, ACAT1, ACO2, ACOX1, ACP5, ACSL4, ACTA1, ACTB, ACTG1, ACTL6B, ACVR1, ACY1, ADA, ADAMTS9, ADAMTSL2, ADAR, ADCY5, ADGRB2, ADGRG1, ADGRG6, ADNP, ADSL, AFF2, AFF3, AFF4, AFG2A, AGA, AGK, AGL, AGO1, AGPS, AGTPBP1, AHDC1, AHI1, AIFM1, AIMP1, AIPL1, AK2, AKR1D1, AKT1, AKT3, ALDH18A1, ALDH1A3, ALDH3A2, ALDH4A1, ALDH5A1, ALDH7A1, ALDOA, ALG1, ALG11, ALG12, ALG13, ALG2, ALG3, ALG6, ALG8, ALG9, ALMS1, ALPL, ALS2, ALX1, ALX3, ALX4, AMER1, AMPD2, AMT, ANAPC1, ANK2, ANKH, ANKRD11, ANKRD12, ANTXR1, AP1S2, AP2M1, AP2S1, AP3B2, AP4B1, AP4E1, AP4M1, AP4S1, APC2, APTX, ARCN1, ARF1, ARFGEF2, ARG1, ARHGAP31, ARHGAP35, ARHGEF9, ARID1A, ARID1B, ARID2, ARL3, ARL6, ARMC9, ARSA, ARSB, ARX, ASAH1, ASH1L, ASL, ASNS, ASPA, ASPH, ASPM, ASS1, ASXL1, ASXL2, ASXL3, ATAD3A, ATIC, ATM, ATN1, ATP1A1, ATP1A2, ATP1A3, ATP5F1D, ATP6V0A1, ATP6V0C, ATP6V1A, ATP6V1B1, ATP6V1B2, ATP6V1E1, ATP7A, ATP8B1, ATR, ATRX, AUH, AUTS2, B3GALNT2, B3GALT6, B4GALT1, B4GALT7, B9D1, BANF1, BBS1, BBS10, BBS12, BBS2, BBS4, BBS5, BBS7, BBS9, BCAP31, BCAS3, BCKDHA, BCKDHB, BCL11A, BCL11B, BCOR, BCS1L, BFSP2, BGN, BHLHA9, BICD2, BIN1, BLM, BLOC1S6, BLTP1, BMP2, BMP4, BMPER, BMPR1B, BNC2, BOLA3, BPTF, BRAF, BRAT1, BRD4, BRIP1, BRPF1, BRSK2, BRWD3, BSND, BTD, BUB1B, C12orf57, C1QBP, C2CD3, CA2, CA5A, CA8, CACNA1A, CACNA1B, CACNA1C, CACNA1D, CACNA1E, CACNA1G, CACNA2D3, CAD, CAMK2A, CAMK2B, CAMK2G, CAMTA1, CANT1, CARS2, CASK, CBL, CBS, CC2D1A, CC2D2A, CCBE1, CCDC22, CCDC32, CCDC39, CCDC40, CCDC47, CCDC78, CCDC8, CCDC88C, CCND2, CCNO, CCNQ, CD151, CD96, CDC42, CDC45, CDC6, CDH2, CDH23, CDH3, CDK13, CDK19, CDK5RAP2, CDK8, CDKL5, CDKN1C, CDON, CDT1, CELF4, CENPF, CEP104, CEP135, CEP152, CEP290, CEP41, CEP57, CEP63, CEP83, CERT1, CFAP298, CFAP300, CFAP410, CFAP418, CFC1, CFL2, CHAMP1, CHD1, CHD2, CHD3, CHD4, CHD7, CHD8, CHM, CHMP1A, CHRDL1, CHRNA1, CHRNA3, CHRNA4, CHRNB2, CHRNG, CHST14, CHST3, CHSY1, CHUK, CIB2, CIC, CIT, CKAP2L, CLCN4, CLCN7, CLCNKB, CLDN19, CLMP, CLN3, CLN5, CLN8, CLP1, CLPB, CLPP, CLTC, CNKSR2, CNNM2, CNOT1, CNOT3, CNPY3, CNTNAP1, CNTNAP2, COASY, COG1, COG4, COG5, COG7, COG8, COL10A1, COL11A1, COL11A2, COL13A1, COL18A1, COL1A1, COL25A1, COL27A1, COL2A1, COL4A1, COL4A3, COL4A4, COL6A1, COL6A3, COL9A1, COL9A2, COL9A3, COLEC10, COLEC11, COQ2, COQ4, COQ8A, COQ9, CORO1A, COX10, COX15, COX16, COX6B1, COX7B, CPAMD8, CPAP, CPLANE1, CPS1, CRB1, CRB2, CREBBP, CRELD1, CRX, CRYAA, CRYBA1, CRYBB1, CRYBB2, CRYBB3, CRYGC, CSF1R, CSNK2A1, CSNK2B, CSPP1, CSTA, CSTB, CTBP1, CTC1, CTCF, CTDP1, CTNNA2, CTNNB1, CTNND1, CTNND2, CTNS, CTSA, CTSD, CTSK, CTU2, CUL4B, CUL7, CUX2, CWC27, CYB5R3, CYC1, CYFIP2, CYP1B1, CYP2U1, DAG1, DBT, DCC, DCDC2, DCHS1, DCX, DDB2, DDC, DDHD1, DDHD2, DDOST, DDR2, DDX11, DDX23, DDX3X, DDX59, DDX6, DEAF1, DEGS1, DENND5A, DEPDC5, DHCR24, DHCR7, DHDDS, DHFR, DHODH, DHPS, DHTKD1, DHX30, DIP2A, DIS3L2, DKC1, DLAT, DLD, DLG3, DLG4, DLL3, DLL4, DMD, DMP1, DMPK, DNAAF11, DNAAF19, DNAAF3, DNAAF4, DNAAF5, DNAH5, DNAH9, DNAJC12, DNM1, DNM1L, DNMT3A, DNMT3B, DOCK6, DOCK7, DOCK8, DOLK, DPAGT1, DPF2, DPM1, DPM3, DPYSL2, DRC1, DRC2, DRC4, DSCAM, DSG1, DSP, DSPP, DSTYK, DVL1, DVL3, DYM, DYNC1H1, DYNC1I2, DYNC2H1, DYNC2I1, DYNC2I2, DYRK1A, EBF3, EBP, ECEL1, ECHS1, ECM1, EDA, EDAR, EDN1, EDNRA, EDNRB, EED, EEF1A2, EFEMP2, EFNB1, EFTUD2, EGR2, EHMT1, EIF2AK2, EIF2AK3, EIF2B4, EIF2B5, EIF2S3, EIF3F, EIF3G, EIF4A3, ELAC2, ELAVL3, ELMO2, ELN, ELOVL4, EMC1, EMG1, ENPP1, EOGT, EP300, EPCAM, EPG5, ERBB3, ERCC1, ERCC2, ERCC3, ERCC4, ERCC5, ERCC6, ERCC6L2, ERCC8, ERF, ESCO2, ETFA, ETFB, ETFDH, ETHE1, EVC, EVC2, EXOSC3, EXOSC9, EXPH5, EXT1, EXT2, EXTL3, EYA1, EZH2, FAH, FAM111A, FAM149B1, FAM20A, FAM20C, FANCA, FANCB, FANCC, FANCD2, FANCE, FANCF, FANCG, FANCI, FANCL, FANCM, FAR1, FARS2, FAT4, FBN1, FBN2, FBP1, FBXL4, FBXO11, FBXW11, FBXW7, FEZF1, FGD1, FGF10, FGF12, FGF14, FGF3, FGF9, FGFR1, FGFR2, FGFR3, FH, FHL1, FIG4, FKBP14, FKRP, FKTN, FLAD1, FLNA, FLNB, FLT4, FLVCR1, FLVCR2, FMN2, FMR1, FN1, FOLR1, FOXC1, FOXC2, FOXE1, FOXE3, FOXF1, FOXG1, FOXJ1, FOXL2, FOXN1, FOXP1, FOXP2, FOXP3, FOXRED1, FRAS1, FREM1, FREM2, FRMPD4, FRRS1L, FTCD, FTL, FTSJ1, FUCA1, FUT8, FYCO1, FZD5, FZD6, GAA, GABBR2, GABRA1, GABRB2, GABRB3, GABRG2, GALC, GALE, GALK1, GALNS, GALT, GAMT, GAN, GAS2L2, GATA2, GATA3, GATA4, GATA6, GATAD2B, GATM, GBA2, GCDH, GCH1, GDF5, GDF6, GEMIN4, GFAP, GFM1, GHR, GIGYF1, GJA1, GJA3, GJA8, GJC2, GK, GLB1, GLDC, GLDN, GLE1, GLI2, GLI3, GLIS2, GLIS3, GLMN, GLUD1, GLUL, GM2A, GMNN, GMPPA, GMPPB, GNA11, GNA14, GNAI1, GNAI3, GNAO1, GNAQ, GNAS, GNB1, GNB2, GNB5, GNPAT, GNPTAB, GNPTG, GNS, GORAB, GOT2, GPAA1, GPC3, GPC4, GPC6, GPSM2, GPX4, GREB1L, GRHL2, GRHL3, GRIA2, GRIA3, GRID2, GRIK2, GRIN1, GRIN2A, GRIN2B, GRIN2D, GRM1, GRM6, GSPT2, GTF2E2, GTF2H5, GTPBP2, GTPBP3, GUCY2C, GUSB, GZF1, H1-4, H3-3A, HACE1, HADH, HADHA, HAX1, HCCS, HCFC1, HCN1, HDAC4, HDAC8, HDLBP, HECTD4, HECW2, HERC1, HESX1, HEXA, HEXB, HGSNAT, HIBCH, HINT1, HIVEP2, HK1, HLCS, HMGCL, HMGCS2, HMX1, HNF1B, HNF4A, HNRNPD, HNRNPH1, HNRNPH2, HNRNPK, HNRNPR, HNRNPU, HOXA1, HOXA13, HOXB1, HOXC13, HOXD13, HPD, HPDL, HPGD, HPRT1, HPS1, HPSE2, HR, HRAS, HSD17B10, HSD17B4, HSD3B7, HSF4, HSPG2, HUWE1, HYAL1, HYCC1, HYDIN, HYLS1, IDS, IDUA, IFIH1, IFITM5, IFT122, IFT140, IFT172, IFT43, IFT80, IGF1, IGF1R, IGF2, IGFBP7, IGHMBP2, IGSF1, IHH, IKBKG, IL11RA, IL1RAPL1, INPP5E, INPP5K, INPPL1, IQSEC1, IQSEC2, IRF2BPL, IRF6, IRX5, ITCH, ITGA3, ITGA7, ITGA8, ITPR1, IVD, JAG1, JAGN1, JAK3, JAM3, JARID2, KANSL1, KAT5, KAT6A, KAT6B, KATNB1, KBTBD13, KCNA2, KCNB1, KCNC1, KCNC3, KCND3, KCNH1, KCNJ10, KCNJ11, KCNJ6, KCNJ8, KCNK3, KCNK4, KCNMA1, KCNN3, KCNQ1, KCNQ2, KCNQ3, KCNQ5, KCNT1, KCTD1, KCTD7, KDELR2, KDM3B, KDM5B, KDM5C, KDM6A, KDM6B, KIAA0232, KIAA0586, KIDINS220, KIF11, KIF14, KIF1A, KIF22, KIF2A, KIF5C, KIF7, KLF1, KLF7, KLHL40, KLHL7, KMT2A, KMT2B, KMT2C, KMT2D, KMT2E, KMT5B, KPTN, KRAS, KRT74, L1CAM, L2HGDH, LAMA1, LAMA2, LAMB1, LAMC3, LAMP2, LARGE1, LARP7, LARS2, LBR, LDB1, LEMD2, LEMD3, LFNG, LGI4, LHX3, LHX4, LIAS, LIG4, LINGO1, LINS1, LIPN, LIPT1, LIPT2, LMBRD1, LMNB1, LMNB2, LMOD3, LMX1B, LONP1, LRAT, LRBA, LRIG2, LRIT3, LRP2, LRP4, LRP5, LRPPRC, LRRC4C, LRRC56, LTBP2, LTBP3, LYST, LZTR1, MAB21L1, MAB21L2, MACF1, MADD, MAF, MAFB, MAGEL2, MAMLD1, MAN1B1, MAN2B1, MANBA, MAOA, MAP1A, MAP2K1, MAP2K2, MAP3K1, MAP3K7, MAPK1, MAPK8IP3, MAPRE2, MASP1, MAST1, MAT1A, MATN3, MBD5, MBOAT7, MC2R, MCCC1, MCCC2, MCEE, MCOLN1, MCPH1, MDH2, MECOM, MECP2, MECR, MED12, MED13, MED13L, MED17, MED25, MEF2C, MEGF10, MEGF8, MEIS2, MEOX1, MESD, MESP2, METTL23, METTL5, MFF, MFN2, MFRP, MFSD2A, MFSD8, MGAT2, MGP, MIB1, MICU1, MID1, MITF, MKKS, MKS1, MKX, MLC1, MLYCD, MMAA, MMAB, MMACHC, MMADHC, MMGT1, MMP13, MMP21, MN1, MNX1, MOCS1, MOCS2, MOGS, MORC2, MPDU1, MPI, MPLKIP, MPV17, MRAS, MRE11, MRPS2, MRPS22, MRPS34, MSL2, MSL3, MSX1, MSX2, MTHFR, MTM1, MTO1, MTOR, MTR, MTRFR, MTRR, MYBPC1, MYCN, MYF5, MYH3, MYH9, MYL11, MYLK, MYO18B, MYO5A, MYO5B, MYOCD, MYRF, MYT1L, NAA10, NAA15, NACC1, NADSYN1, NAGA, NAGLU, NAGS, NALCN, NANS, NAPB, NAXD, NAXE, NBAS, NBEA, NBN, NCAPG2, NCOA1, NDE1, NDNF, NDP, NDUFA1, NDUFA10, NDUFA6, NDUFA8, NDUFAF2, NDUFAF8, NDUFB11, NDUFB8, NDUFS1, NDUFS4, NDUFS7, NDUFS8, NDUFV1, NEB, NECTIN4, NEDD4L, NEK1, NEK8, NEU1, NEXMIF, NF1, NFIA, NFIB, NFIX, NFU1, NGLY1, NHP2, NHS, NIPBL, NKAP, NKX2-1, NKX2-5, NKX3-2, NKX6-2, NLGN3, NMNAT1, NODAL, NOG, NONO, NOTCH1, NOTCH2, NOVA2, NPC1, NPC2, NPHP1, NPHP3, NPHP4, NPHS1, NPHS2, NPM1, NPR2, NPR3, NR2F1, NR2F2, NR3C2, NR4A2, NRAS, NRROS, NRXN1, NRXN2, NSD1, NSD2, NSDHL, NSUN2, NT5C3A, NTNG2, NTRK1, NTRK2, NUBPL, NUDT2, NUP133, NUP155, NUP214, NUP62, NUS1, NYX, OBSL1, OCLN, OCRL, ODAD1, ODAD2, ODAD3, ODAD4, ODAPH, ODC1, OFD1, OGT, OPHN1, ORC1, ORC4, ORC6, OSGEP, OTC, OTOGL, OTUD6B, OTULIN, OTX2, OXCT1, OXR1, P3H1, P4HB, P4HTM, PACS1, PACS2, PAFAH1B1, PAH, PAK1, PAK3, PALB2, PAPSS2, PARN, PAX2, PAX3, PAX5, PAX6, PAX8, PAX9, PBX1, PC, PCBD1, PCCA, PCCB, PCDH12, PCDH19, PCGF2, PCNT, PCYT1A, PCYT2, PDE10A, PDE4D, PDE6G, PDE6H, PDGFRB, PDHA1, PDHX, PDSS1, PDSS2, PEPD, PET100, PEX1, PEX10, PEX11B, PEX12, PEX13, PEX14, PEX16, PEX19, PEX2, PEX26, PEX3, PEX5, PEX6, PEX7, PGAP1, PGAP2, PGAP3, PGK1, PGM1, PGM3, PHACTR1, PHF12, PHF2, PHF21A, PHF6, PHF8, PHGDH, PHIP, PHOX2B, PIBF1, PIEZO1, PIEZO2, PIGA, PIGB, PIGG, PIGH, PIGK, PIGL, PIGN, PIGO, PIGS, PIGT, PIGU, PIGV, PIGY, PIK3CA, PIK3R1, PIK3R2, PITX1, PITX2, PITX3, PKD1L1, PKHD1, PLAA, PLCB1, PLCB4, PLCE1, PLK4, PLOD1, PLOD2, PLP1, PLPBP, PMM2, PMPCB, PMS2, PNKP, PNPLA1, PNPLA2, PNPLA6, PNPT1, POC1A, POC1B, POGZ, POLA1, POLG, POLR1A, POLR1C, POLR1D, POLR2A, POLR3A, POLR3B, POMGNT1, POMGNT2, POMK, POMT1, POMT2, PORCN, POU1F1, POU3F3, PPA2, PPIL1, PPM1D, PPP1CB, PPP1R12A, PPP1R13L, PPP1R21, PPP1R9B, PPP2CA, PPP2R1A, PPP2R5D, PPP3CA, PPP5C, PPT1, PQBP1, PRDM12, PREPL, PRIM1, PRKACA, PRKACB, PRKAR1A, PRKAR1B, PRKD1, PRMT7, PROP1, PRPF8, PRPS1, PRR12, PRRT2, PRSS12, PRSS56, PRUNE1, PSAP, PSAT1, PSMB8, PSMC5, PSPH, PTCH1, PTCHD1, PTDSS1, PTEN, PTF1A, PTH, PTH1R, PTHLH, PTK7, PTPN11, PTPN14, PTRH2, PTS, PUF60, PURA, PUS1, PUS7, PXDN, PYCR1, PYCR2, PYGL, PYROXD1, QDPR, QRICH1, RAB11A, RAB11B, RAB14, RAB18, RAB23, RAB39B, RAB3GAP1, RAB3GAP2, RAC1, RAC3, RAD21, RAD51C, RAF1, RAI1, RALA, RALGAPA1, RAPSN, RARB, RARS2, RAX, RBM10, RBM8A, RBPJ, RC3H2, RECQL4, RELN, RERE, RETREG1, RFT1, RFX3, RFX6, RHOBTB2, RIMS2, RIN2, RINT1, RIPK4, RIT1, RLIM, RMND1, RNASEH2A, RNASEH2B, RNASEH2C, RNASET2, RNF13, ROBO3, ROBO4, ROGDI, ROR2, RORA, RORB, RPE65, RPGRIP1, RPGRIP1L, RPL10, RPL11, RPS19, RPS23, RPS26, RPS6KA3, RRAS, RRAS2, RSPH1, RSPH3, RSPO2, RSPO4, RSPRY1, RSRC1, RTEL1, RTN4IP1, RTTN, RUNX2, RXYLT1, RYR1, SACS, SALL1, SALL4, SAMD9, SAMHD1, SATB1, SATB2, SBDS, SC5D, SCAF4, SCARF2, SCN11A, SCN1A, SCN1B, SCN2A, SCN3A, SCN4A, SCN8A, SCO1, SCO2, SCYL1, SDCCAG8, SDHA, SDHAF1, SEC23B, SEC24D, SECISBP2, SELENOI, SELENON, SEPSECS, SET, SETBP1, SETD1A, SETD1B, SETD2, SETD5, SF3B4, SGSH, SH3PXD2B, SHANK1, SHANK2, SHANK3, SHH, SHMT2, SHOC2, SHOX, SHROOM3, SIAH1, SIK1, SIL1, SIM1, SIN3A, SIX1, SIX3, SIX5, SKI, SKIC2, SKIC3, SLC10A7, SLC12A6, SLC13A5, SLC16A2, SLC17A5, SLC19A3, SLC1A2, SLC22A5, SLC24A4, SLC25A1, SLC25A15, SLC25A19, SLC25A20, SLC25A22, SLC25A24, SLC25A26, SLC25A38, SLC25A4, SLC26A2, SLC27A4, SLC2A1, SLC2A10, SLC2A2, SLC33A1, SLC35A1, SLC35A2, SLC35C1, SLC35D1, SLC39A13, SLC39A8, SLC45A1, SLC46A1, SLC4A1, SLC4A4, SLC52A2, SLC52A3, SLC5A5, SLC5A7, SLC6A1, SLC6A17, SLC6A3, SLC6A5, SLC6A8, SLC6A9, SLC8A1, SLC9A6, SLX4, SMAD3, SMAD4, SMARCA2, SMARCA4, SMARCAL1, SMARCB1, SMARCC2, SMARCD1, SMARCE1, SMC1A, SMC3, SMG9, SMO, SMOC1, SMOC2, SMPD1, SMPD4, SMS, SNAP25, SNAP29, SNRPB, SNRPE, SNX14, SON, SOS1, SOX10, SOX11, SOX17, SOX2, SOX3, SOX4, SOX5, SOX6, SOX9, SPAG1, SPARC, SPAST, SPECC1L, SPEG, SPEN, SPG11, SPOP, SPR, SPRED1, SPTAN1, SPTBN2, SPTBN4, SRCAP, SRD5A3, SRP54, SRPRA, SRRM2, SRY, ST14, ST3GAL3, ST3GAL5, STAG1, STAG2, STAMBP, STAR, STAT5B, STIL, STN1, STRA6, STS, STX1B, STXBP1, SUCLG1, SUFU, SUMF1, SURF1, SUZ12, SYN1, SYNGAP1, SYP, SYT1, SYT2, SZT2, TAB2, TAC3, TACO1, TACR3, TAF1, TAF13, TANGO2, TAOK1, TAPT1, TAT, TBC1D20, TBC1D23, TBC1D24, TBC1D2B, TBCD, TBCE, TBCK, TBL1XR1, TBR1, TBX1, TBX15, TBX18, TBX20, TBX22, TBX3, TBX4, TBX5, TBXAS1, TCF12, TCF20, TCF4, TCF7L2, TCN2, TCOF1, TCTN1, TCTN2, TCTN3, TECPR2, TEK, TELO2, TERT, TET3, TFAP2A, TFAP2B, TFE3, TGDS, TGFB1, TGFB3, TGFBR1, TGFBR2, TGIF1, TH, THOC2, THOC6, THRA, TINF2, TK2, TKT, TLK2, TM9SF4, TMCO1, TMEM106B, TMEM126B, TMEM165, TMEM216, TMEM237, TMEM260, TMEM63A, TMEM67, TMEM70, TMEM94, TMPRSS6, TMTC3, TMX2, TNFRSF13B, TNRC6B, TOE1, TOGARAM1, TOP3A, TP53RK, TP63, TPM2, TPP1, TRAF7, TRAIP, TRAPPC11, TRAPPC12, TRAPPC2, TRAPPC4, TRAPPC9, TREX1, TRIM23, TRIM32, TRIM37, TRIM8, TRIO, TRIP11, TRIP12, TRIP13, TRIP4, TRMT10A, TRMT10C, TRPM1, TRPM3, TRPS1, TRPV3, TRPV4, TRPV6, TRRAP, TSC1, TSC2, TSEN15, TSEN2, TSEN34, TSEN54, TSHB, TSHR, TSPAN7, TTC19, TTC5, TTC7A, TTC8, TTI2, TUBA1A, TUBA8, TUBB, TUBB2A, TUBB2B, TUBB3, TUBB4A, TUBG1, TUBGCP2, TUBGCP4, TUBGCP6, TUFM, TUSC3, TWIST1, TWIST2, TXNL4A, TYR, TYRP1, U2AF2, UBA5, UBE2A, UBE2T, UBE3A, UBE3B, UBR1, UBTF, UFC1, UFM1, UGP2, UGT1A1, UMPS, UNC80, UPF1, UPF3B, UQCRB, UQCRFS1, UQCRQ, UROC1, UROS, USB1, USP18, USP27X, USP7, USP9X, UVSSA, VAMP2, VDR, VEZF1, VIPAS39, VLDLR, VMA22, VPS13B, VPS33B, VPS53, VRK1, VSX2, WAC, WASF1, WDFY3, WDPCP, WDR11, WDR19, WDR26, WDR35, WDR37, WDR45, WDR62, WDR73, WFS1, WNT1, WNT10B, WNT3, WNT4, WNT5A, WNT7A, WRAP53, WT1, WWOX, XPA, XPC, XRCC4, XYLT1, XYLT2, YAP1, YARS2, YWHAG, YY1, ZBTB18, ZBTB20, ZC4H2, ZDHHC9, ZEB2, ZFHX4, ZFP57, ZFYVE26, ZIC1, ZIC2, ZIC3, ZMIZ1, ZMPSTE24, ZMYM2, ZMYND10, ZMYND11, ZMYND8, ZNF142, ZNF148, ZNF292, ZNF462, ZNF711, ZNF750, ZSWIM6
